Paper: PMC3785471
Source: Rummagene, which extracts columns of genes from supplementary tables. Genes are given as human symbols even where the study used another organism, and not in the table's order.

Column: pone.0075607.nxml--Gene_symbol
Caption: Seven of these genes associated with at least one anticoagulant, thrombosis, or anti-sepsis therapeutic (**Table 3**)  Drugs associated with human gene targets commonly associated withStreptococcus pneumoniae and Pseudomonas aeruginosa infectionsJUNFOSICAM1IFNGR1IL1ΒITGB3PLAURPTGS2SERPINE1TGFB1VEGFA
Genes (10): FOS, ICAM1, IFNGR1, ITGB3, JUN, PLAUR, PTGS2, SERPINE1, TGFB1, VEGFA

Column: pone.0075607.s004.xlsx-Table_S4-Table_S4_Gene_symbol_to_network_object_mapping_table_for_SUMO1_pathway
Caption: (NF-kappa-B1). All differentially expressed genes except UBA2 (SAE1/2) and Ubiquitin are regulated by SUMO-1 (**Table S4**)  Gene symbol to network object mapping table for SUMO-1. (XLSX)  Click here for additional data file
Genes (18): CBX4, FAS, JUN, NFKB1, NFKB2, NFKBIA, NR3C1, RANBP2, RANGAP1, REL, RELA, RELB, RPS27A, SP3, SUMO1, TOP2B, UBA2, UBB

Column: pone.0075607.s005.xlsx-Table_S5-Table_S5_Differentially_expressed_DE_genes_from_top_pathways_BC_2
Caption: pathways. Of these genes, 69 (20%) are differentially expressed in both bacterial species (BC=2) (**Table S5**)  Differentially expressed genes from top pathways (BC=2). (XLSX)  Click here for additional data file
Genes (337): ACTB, ACTL6A, ACTN1, ADA, ADCY7, AKT1, AKT2, ALDOA, ANAPC10, ANAPC13, AREG, ARID1A, ASS1, ATF2, ATF3, BAD, BCL10, BCL2A1, BCL2L1, BDNF, BID, BIRC3, BLNK, BMP4, CALM1, CAMK4, CAPN2, CARM1, CBX4, CCL2, CCL20, CCL4, CCNB1, CCND1, CD14, CD247, CD3D, CD3G, CD40, CD44, CD79B, CDC23, CDH2, CDKN1A, CEBPB, CEBPD, CFLAR, CGB7, CLDN1, COL1A1, CSF2, CSF3, CSNK1E, CSTA, CTSB, CXCL1, CXCL10, CXCL12, CXCL2, CXCL3, CXCL5, CXCL8, CYBB, DDIT3, DUSP1, DUSP16, DUSP4, EDN1, EGR1, EIF2S1, EIF4A2, EIF4EBP1, EIF4G1, ELF1, ELK4, ENC1, ERBB2, ERBB3, ERBB4, ERCC2, EREG, ERN1, ESRRA, ETV4, FAS, FASLG, FCER1A, FCER1G, FGF2, FGFR1, FKBP1A, FLT4, FN1, FOS, FOSB, FOSL1, FOSL2, FXYD2, FZD2, FZD7, FZD9, GAB2, GADD45A, GADD45B, GCLC, GNA15, GNAI2, GNAI3, GNAQ, GNB2, GNG10, GPX1, GRB2, GSK3A, GTF2H4, HBEGF, HDAC1, HERPUD1, HIF1A, HLA-DOA, HLA-DOB, HLA-DPA1, HLA-DPB1, HLA-DQA2, HMGA2, HRAS, HSP90AB1, HSPA14, HSPA1A, HSPA2, HSPA6, HSPA8, HSPA9, ICAM1, ICOSLG, ID1, ID2, IFNA10, IFNGR1, IFNGR2, IKBKB, IL11, IL15, IL15RA, IL1A, IL1B, IL1R1, IL1RAP, IL23A, IL2RB, IL4R, IL5, IL6, IL6R, INPP5D, IPO5, IRAK1, IRAK3, IRF1, IRF9, IRS1, IRS2, ITGB3, ITPR1, ITPR2, ITPR3, JAG1, JUN, JUNB, JUND, KLF10, KLRK1, KPNA1, KRT10, LAMB3, LAT, LCK, LCN2, LDLR, LEF1, LHB, LIMK1, LY96, MAFG, MAFK, MAP2K3, MAP2K7, MAP3K11, MAP3K14, MAP3K2, MAP3K5, MAP3K7, MAP3K8, MAP4K2, MAPK14, MAPK3, MAPKAPK2, MCL1, MCM5, MEF2D, MET, MMP9, MST1R, MUC1, MUC5B, MXD1, MYC, MYH14, MYL6, NCF1, NCF2, NCOA3, NFAT5, NFATC1, NFE2, NFKB1, NFKB2, NFKBIA, NFKBIB, NFKBIE, NMT2, NOS2, NOTCH2, NR3C1, NR4A1, NRG1, PAK1, PAK2, PARP1, PDPK1, PER1, PIAS1, PIK3R1, PIK3R2, PIM1, PLAU, PLAUR, PLCG1, PLEC, PNPLA2, POLA1, PPP1CA, PPP1R15A, PPP3CB, PPP3CC, PRIM1, PRKACA, PRKACB, PRKAR1B, PRKCD, PRKCE, PRKCH, PRKCZ, PTGES, PTGS1, PTGS2, PTK2, PTK2B, PTPRC, RACK1, RANBP2, RANGAP1, RAP1GAP, RASGRP1, RBBP4, REL, RELA, RELB, RPS27A, RPS6KA5, RUNX3, SDC4, SELE, SERPINB2, SERPINE1, SERPINE2, SERPINF1, SHB, SIRPA, SKIL, SMAD3, SMAD7, SMARCA4, SMARCC2, SMARCD2, SMARCD3, SMC1A, SNAI2, SOCS3, SOD2, SP3, SPI1, SQSTM1, STAT1, STAT4, STAT5A, SUMO1, SYK, TBX21, TGFB1, TGFBR2, TGIF1, THBS1, TIMP1, TIRAP, TLR1, TLR2, TLR4, TLR8, TNF, TNFAIP3, TNFAIP6, TOB1, TOP2B, TRA, TRAF1, TRAF2, TRAF5, TREM1, TSC22D1, TWIST1, TXN, TYK2, UBA2, UBB, UBE2V1, VCAM1, VCL, VDR, VEGFA, VIM, VTN, WNT5A, WNT7A, XPO1, ZAP70, ZNF148

Column: pone.0075607.s006.xlsx-Table_S6-Unnamed_8
Caption: query on the DrugBank database to identify potential drug candidates for these 69 genes (**Table S6**)  DrugBank results of targets with BC=2. (XLSX)  Click here for additional data file
Genes (17): ESRRA, FOS, ICAM1, IFNGR1, IL1B, IRS1, ITGB3, JUN, LCN2, MAPK14, PLAUR, PTGS2, SERPINE1, SOD2, TGFB1, TLR4, VEGFA

Column: pone.0075607.s007.xlsx-Table_S7-Table_S7_Viral_Count_VC_and_Bacterial_Count_BC_of_Genes_by_Pathogen_Type_Intersection_with_Viral_Study
Caption: of five or greater, corresponding to a hypogeometric test p-value of 4.0 x 10-18 (**Table S7**)  Viral and bacterial count of gene by pathogen (Intersection with viral study). (XLSX)  Click here for additional data file
Genes (207): ACTB, ADCY7, ANP32A, APC, AR, AREG, ATF3, ATF4, ATM, BAK1, BCL2A1, BID, BIRC2, BIRC3, CALD1, CALM1, CAMK2G, CASP1, CASP8, CBX4, CCL2, CCL20, CCL4, CCNB1, CCND2, CCNE1, CCR1, CD14, CD47, CD86, CDK1, CDKN1A, CDKN1C, CDKN2B, CEBPB, CEBPD, CREM, CSF2, CTTN, CUL1, CXCL1, CXCL2, CXCL3, CXCL8, DNAJC3, DPYSL2, DUSP1, DUSP3, DUSP4, DUSP6, EDN1, EGR1, EIF2AK2, ENC1, EPHA2, ERCC2, EREG, ESRRA, ETS2, F3, FAS, FOS, FOSB, FOSL1, FOSL2, FOXO1, FOXO3, GADD45A, GADD45B, GNAQ, GNG12, GSK3B, HBEGF, HSP90AB1, HSP90B1, HSPA1B, HSPA1L, HSPA2, HSPA4, HSPA8, ICAM1, ID1, ID2, IFI6, IFIT2, IFNGR1, IGF1R, IL10RA, IL11, IL15, IL15RA, IL1B, IL1RAP, IL6, IL6ST, IRF1, IRF2, IRF8, IRS1, IRS2, ISG15, ITGA6, ITGB3, JAG1, JAK2, JUN, JUNB, JUND, KNG1, KPNB1, LAT, LCN2, LYN, MAP2K3, MAP2K5, MAP3K8, MAPK14, MAX, MCL1, MEF2A, MET, MMP9, MXD1, MYC, MYH10, NCOA3, NFKB2, NFKBIA, NFYA, NFYB, NMI, NMT2, NR3C1, NR4A1, NRP1, OAS1, PAK1, PAK2, PEA15, PIAS1, PIK3R1, PIM1, PLA2G4C, PLA2G7, PLAT, PLAU, PLAUR, PLCB1, PML, PPP1R15A, PPP2R5C, PPP3CA, PRKACB, PRKCI, PRKD3, PSMD10, PTGER4, PTGS2, PTK2, PTPN1, PTPN11, RANBP2, RAP1GAP, RASGRP1, RBL2, REL, RPS6KA3, RUNX3, SERPINE1, SERPING1, SMC1A, SOCS1, SOCS2, SOCS3, SOD2, SP100, SQSTM1, STAT1, STAT2, STAT4, TGFA, TGFB1, TGFBR2, TGIF1, THBS1, THRA, TIAM1, TJP1, TLR4, TNF, TNFAIP3, TNFAIP6, TNFRSF9, TNFSF13, TNFSF13B, TOP2A, TPM1, TRAF1, TRAF5, TSC22D1, TXN, UBE2L6, USP18, VEGFA, WASL, XPO1, ZEB2
